Gene lists read by software from the paper's tables and supplementary files (Rummagene). Names were converted to human gene symbols, whatever the organism studied; row order is not kept.

Genes (8): ATP5PF, F10, F2, F3, F5, F7, F8, F9
Column: 41598_2024_Article_81487.nxml-Table_2-Benchmark

Paper: PMC11680885
